Paper: PMC12522949
Source: Rummagene, which extracts columns of genes from supplementary tables. Genes are given as human symbols even where the study used another organism, and not in the table's order.

Column: 13023_2025_3928_MOESM1_ESM.pdf-0-Unnamed_0
Genes (22): BRCA1, BRCA2, BRIP1, ERCC4, FANCA, FANCB, FANCC, FANCD2, FANCE, FANCF, FANCG, FANCI, FANCL, FANCM, MAD2L2, PALB2, RAD51, RAD51C, RFWD3, SLX4, UBE2T, XRCC2

Column: 13023_2025_3928_MOESM2_ESM.pdf-0-Unnamed_1
Genes (18): ABCA8, ANKLE1, CEBPZ, CFB, CRY2, EPAS1, FCGBP, HRCT1, KIF20B, MUC15, MUC16, NCAM1, PFKL, PIEZO1, QTMAN, RAD50, THPO, TPM4
